Paper: PMC10219310
Source: Rummagene, which extracts columns of genes from supplementary tables. Genes are given as human symbols even where the study used another organism, and not in the table's order.

Column: ijms-24-09024.nxml--HLA-II
Caption: HLA alleles of the patients, which are depicted in Table 1 (for HLA-I) and **Table 2**  HLA-II alleles1stDPA1DPB1DQA1DQB1DRB1DRB3DRB4DRB5
Genes (5): HLA-DPA1, HLA-DPB1, HLA-DRB3, HLA-DRB4, HLA-DRB5
